Gene lists read by software from the paper's tables and supplementary files (Rummagene). Names were converted to human gene symbols, whatever the organism studied; row order is not kept.

Genes (16): APP, PICALM, SNCA, CHMP2B, VEGFA, TREM2, COL4A1, GBA1, GRN, NOTCH3, CLU, CR1, MAPT, APOE, SORL1, SQSTM1
Column: ijms-27-00179.nxml-Table_1-Genes

Paper: PMC12785365
